Gene lists read by software from the paper's tables and supplementary files (Rummagene). Names were converted to human gene symbols, whatever the organism studied; row order is not kept.

Genes (15): LGR6, SIK1, ALYREF, DLG3, DUX4, PAX8, SH2D2A, DDX23, PPT2, IL1A, HOPX, NEURL1B, KCNK9, PIK3R1, GNG2
Column: ijgm-14-5651.nxml--Feature_Gene
Caption: A total of 20 DEGs were identified as the optimal genes (Figure 3A and **Table 1**)  The 20 Feature Genes Selected by Least Absolute Shrinkage and Selection Operator (LASSO) MethodMTRNR2L9IL1AHOPXSH2D2AXLOC_001392PAX8XLOC_010247LGR6DLG3PIK3R1XLOC_009416DDX23DUX4PPT2THOC4NEURL1BKCNK9KRTAP6.1SIK1GNG2

Paper: PMC8450378
